Paper: PMC8692348 (part 1 of 2)
Gene lists read by software from the paper's tables and supplementary files (Rummagene). Names were converted to human gene symbols, whatever the organism studied; row order is not kept.

Column: 41419_2021_4462_MOESM2_ESM.xlsx-NC_Vs_si_1-gene_id
Caption: the target genes (Fig. 6A). Totally, 651 genes were downregulated simultaneously in siRNA#1 and siRNA#**2**  Supplementary File 2
Genes (708): RPL31 LTA4H DNAJB6 ARPIN-AP3S2 METTL15 SHFL NUP62 RAC3 COL5A2 NR1H2 TMEM63B ZC3H14 PPHLN1 SAFB ZNF12 LIMCH1 IL1B RASSF7 COX6C GTF3C3 CIRBP CTBP2 AGFG1 FHIP2B SIK3 TROAP MSH6 AKNA ZNF638 MAP3K8 TMED3 MIDEAS ACBD5 PPCS YY1AP1 COQ2 PFKL ZFAND6 PTER CTNND1 GLB1 QSER1 CLCN2 SLC30A7 STK26 VPS72 PIGA PON2 SCARB2 FAU ZDHHC12 RETSAT WDTC1 FADS2 DDX21 GPI STRADB BCL2L13 SETD5 AXL RSPRY1 DAXX NRDC ZKSCAN5 EVA1A ICMT SUPT5H KIDINS220 SLC39A1 PTPRS TUBGCP2 SNRPB NUB1 NAT10 MRPL10 RPS6KA3 RAB40C NBEA AK6 SMARCAL1 ATIC CTNNA1 WDR75 CACYBP FNDC3B PPM1G MAP3K12 DDX42 PPP2R1B B2M GLCE USB1 DHX30 DHCR24 FBXO22 ELOF1 B4GALT2 FN1 ILK ITGA3 MTAP TBC1D14 PRXL2A DLG5 SLCO4A1 RPL4 BCL2L12 CDH13 GOLGA8B SWI5 NAP1L4 DNPEP BMAL2 MACF1 ACTB EMSY TATDN2 COCH CD44 COPA SRSF2 KIAA0930 TP53 GDA RANBP1 RUFY3 MMS22L CALM3 TMEM164 SIGMAR1 ANKFY1 USP3 CCDC18 HERC4 ATP8B1 PAICS SPECC1L LZTS2 SEC22C G6PC3 CENPO RPL34 NBPF14 TADA2A MBNL2 SERPINA1 CUL7 ATP2B4 LDHA DDX39B TUBGCP3 CHD1L TBC1D31 LAS1L ARPC1B VPS35 TTC7A FERMT2 RAD54L2 AKAP13 CCNL2 ERC1 GRAMD2B ADCY6 PIF1 DPP9 CDCA7 MATR3 LEMD2 DYRK1A CNOT1 ERFE ASPH ZNF346 GLRX3 PCID2 ATP1B1 PRKD3 ZWILCH RNFT1 PUM2 KAT8 UBTF PJA1 ZNF148 YWHAB MRPS34 FUT8 CD151 SLC19A2 ALDOC SLC16A6 MTERF3 NIPA2 MKLN1 PALB2 ARHGEF1 SET PHB1 INO80 RNH1 SNX13 EDC4 TUSC3 RNMT TNFRSF10B SLC15A4 ATP6AP2 WDR17 MEX3C SLC25A22 BCLAF1 RPS27A TMEM185A SLC75A1 LARP4 MAP2K2 AGAP1 DCP2 SEC23B LMAN2L PCCB CLK2 FGF2 BPTF MROH1 SZRD1 MEN1 PTK7 UGDH ZNF687 PRR13 BRF1 GZF1 YWHAZ IL4R ARID4A CLPTM1L CD276 CCT6A TOX4 ZNF276 RFX5 LRBA UTP4 RPS6 GPATCH8 UQCC1 MED15 TBL1X SLC7A2 SYDE1 LTBR BPHL MAPKAP1 ELP4 HDLBP OSBPL2 U2AF1 FAM219B PHF20L1 PABPC1 MCPH1 PRKAG1 ERBIN PIGO KIF21A YWHAQ PFN2 MED12 TCOF1 MOXD1 KTN1 UHMK1 RABL6 RALGAPA2 CRYM UHRF1 MBD5 PIK3CD PAX8 G3BP1 STX16 DGKZ IL6 DENND5A PRCP SLC25A3 CCT3 FRMD8 CKAP2 DICER1 STX5 NAA16 WDR37 PUS1 TMEM106C ZNF618 CBX1 EPB41 PGRMC2 NUP153 TMEM39B DCAF5 ZNF623 AKR1C3 IL10RB SECISBP2L RTEL1 STOM FLOT2 ZNF195 AHCTF1 TMEM14B RBM12 STXBP2 SAP30BP DZIP3 RPL15 YBX3 FIRRM RREB1 PEA15 ASIC1 TRPS1 SEPHS1 CPAP TNS2 SKIC8 ERCC2 POFUT2 ORC3 THEM4 SLC3A2 VMA22 CWC25 GFM2 NLE1 MYC ENO1 MOCS2 SOD1 FBXO38 QRICH1 HSPA9 PFDN6 UBXN1 HCFC1 SPART SMS APBA2 EIF5A PIP5K1A DBF4 BTN2A2 TP53INP1 ATP5F1A LOC102724594 WIZ ACSL1 HIGD1A ERCC1 FANCI RPS7 ACTG1 LANCL1 FZD6 UBR5 ARHGEF7 MON2 MRFAP1 TCF3 PRCC PCMTD1 HYOU1 RBFOX2 FOXRED1 STX10 GSDME PRR11 MAD1L1 TRIM47 SCRN1 PISD FHL1 ACOT7 CCNDBP1 TMEM138 LNPK MICU1 TMBIM6 NUMB MTHFD1L RABEPK KIRREL1 PKM SART3 CNEP1R1 SLAIN1 ARRDC2 CCDC88A HNRNPH2 GLA MRPL23 SNRPD2 SNX7 MAPK14 ZBTB38 PDCD2L MSTO1 ACTR1A SMC1A NCSTN RHOT1 SLC35A4 BTBD3 EIF4G3 FSCN1 DEK SLTM SMC4 ZNF644 COPS7B CLK1 CPVL CYB5D2 FAM120AOS ILF3 NIPAL4 MPZL1 PHB2 DCTD CSNK2A1 ZNF3 ELOA TTLL5 ATP5F1D MRPL28 CTSA RIPOR1 DHX35 TTC31 PMM2 ANK3 NOL8 ARID1A ATE1 LITAF CIPC ANKHD1 THOC1 FASTKD4 LRRFIP2 GEMIN4 TMSB4X MASTL MTFR1L INTS8 BTN3A2 MICOS13 CCAR2 SRSF4 CHD9 IFT25 TMEM126B EIF2AK3 CEP192 POLD1 PHF23 NCOR1 AKT1S1 LIG4 SLC39A4 TRIM16 RAD51AP1 SLC35F6 ARHGDIB ZFP62 FBH1 CCDC14 CYTH1 ANGEL2 RPL21 CNN2 STARD3 DDX11 COX4I1 SNX14 PICALM PHF6 RBPJ NUP37 PPIA PLEC E2F7 GTF2I DIS3L2 ATAD3A KRABD3 POLM EWSR1 RRM2 NXF1 FKBP8 PTTG1 RPL32 CISD3 PLS3 NKRF CCNE1 HUWE1 ARF1 DVL3 PPP6C WDR6 CAPN2 EPS8L2 CCDC92 PUM1 TUBGCP5 ENAH UBE2Q2 CSNK1G3 FGFR4 SEH1L DCUN1D1 NAA40 TXNDC5 H2AJ MEMO1 YIPF5 STARD13 TPGS2 NIF3L1 UCHL3 AP1G2 CPM HDAC2 TMEM165 GPRC5B CELF1 VPS11 UBAP2 CDK17 UBE2L3 SIN3A DNM2 WASHC4 SLC25A10 YIPF6 FAM111B COQ9 HLA-A OSBPL8 RHBDF2 HMG20B BCL2L1 RNPEP INTS11 FAM133B CLCN3 SPP1 PDLIM7 BSG RALB IRAK1 CREB3L2 SNAPIN TLK2 EPG5 KDSR IMMT ARPC2 MRPL33 PSME3IP1 METTL16 PRMT5 CC2D2A CEP112 ZSCAN26 PPP4C LY6E E2F6 GIT1 PITPNM2 PTBP3 CCT2 ELOVL6 EXO1 CHMP2A CNPY2 CTDNEP1 ATP5PF GPALPP1 BAG6 DNAJC10 RNF25 MRRF LRRFIP1 DPH1 MAPK9 CHID1 TTC8 CSDE1 RPL26 CHEK1 DUSP3 IKBKG YIPF1 KAT5 PPARG SSH1 TSPAN14 RPL11 CALM1 LAMA4 B4GALT6 FAM169A HSPA8 XPO1 MXRA7 SETD2 MARS1 ZNF655 FRMD4A HNRNPU SSBP1 CHPT1 ABLIM1 RPLP0 PSMB5 MALT1 ME3 PSMC6 CDCA7L TADA3 TACC1 MYO5A ZCCHC10 SETDB2 PGD AGK RB1CC1 DGKI SRPX XPNPEP1 PTMA WWC1 PUF60 FGFBP1 ERBB2 CAMTA1 HMGN1 EIF4ENIF1 STEAP2 GATAD2A DGUOK PPIP5K2 PPIG NDUFS7 ARRB2 APP CRTC2 PLK4 NEK6 UBA52 HMMR BRCA1 PDCD6 DAP3 AKT1 USP14 WSB2 NRP2 SMPD1 ALDH7A1 CENPW NFIX RPL10 GNG4 LASP1 PITRM1 SH3D19 MADD SNAP23 MTA1 MIOS RPL6 DAZAP1 SLC25A39 SEPTIN9 TUBA4A EFEMP1 NFE2L2 PDGFC PSMA6 PFKFB3 KLHL29 DMXL1 AKR1B1 GSK3A RAB31 DAG1 CEP152 THOC3 NONO NPEPPS EEF1D

Column: 41419_2021_4462_MOESM2_ESM.xlsx-NC_Vs_si_1-gene_name
Caption: the target genes (Fig. 6A). Totally, 651 genes were downregulated simultaneously in siRNA#1 and siRNA#**2**  Supplementary File 2
Genes (705): IL6 SRSF4 ARPIN-AP3S2 CPVL IL10RB GEMIN4 GTF2I HMG20B WASHC4 SLC16A6 CNPY2 GRAMD2B NRDC PUS1 RHOT1 ORC3 PPM1G WIZ GPI MASTL POFUT2 FAU ATP8B1 RAD51AP1 PTMA ATP6AP2 DEK ELP4 NOL8 FGFBP1 CEP112 CRTC2 HSPA8 KIAA0930 SLC39A4 CIPC NFE2L2 UBAP2 PUM1 ZC3H14 CENPO GSDME NUP37 GPRC5B CCNDBP1 RPLP0 CC2D2A SLC7A2 GFM2 LZTS2 PDLIM7 RAB40C ZNF644 MTA1 SSBP1 ATP5PF PUM2 SLC19A2 RALB ZNF655 B4GALT6 LIG4 VMA22 WDR17 RNH1 RRM2 CBX1 STARD3 FGFR4 SMC1A GLA NAA40 TMEM185A ARHGEF1 DHCR24 BCLAF1 INO80 SART3 CENPW SLC35A4 UHMK1 RPL11 SLC3A2 G6PC3 NEK6 WDR6 AKNA EEF1D RNF25 LARP4 TMSB4X KTN1 LASP1 BCL2L13 GIT1 AKT1 LDHA ARHGEF7 UBR5 HNRNPU CCT6A RPS7 HMGN1 PTPRS SECISBP2L UBXN1 DDX11 CDK17 DENND5A CYB5D2 NDUFS7 BTBD3 VPS35 ZDHHC12 PAICS ARRDC2 COCH KAT8 SLC75A1 MBNL2 EPG5 PRR13 FAM133B CCDC88A SLC25A3 MEX3C NIPAL4 TUBGCP3 SMPD1 RPL31 PRCP PSMC6 TTC31 AGK CNN2 EFEMP1 TACC1 METTL15 ADCY6 CCDC14 ERBB2 RPL6 PHF20L1 PISD CLCN2 CYTH1 COPA FASTKD4 STK26 WDR37 RABL6 CWC25 ICMT CLK2 MALT1 MRFAP1 MTHFD1L GPALPP1 BSG PEA15 RREB1 PRXL2A YY1AP1 RTEL1 ARF1 EXO1 APP MED12 CSNK1G3 FAM120AOS ZNF12 LEMD2 RPL34 DDX39B ATP2B4 ZNF3 PDCD6 PON2 ACTB SLC25A22 TATDN2 NPEPPS PPP4C GZF1 CTNND1 PPARG NRP2 CTSA SPART STX16 BPTF ATE1 TMEM14B DCP2 HLA-A FAM219B EPB41 BAG6 FOXRED1 KIRREL1 PLK4 TBC1D14 BRF1 PDCD2L NUB1 NUP62 E2F7 POLM FSCN1 SH3D19 MEN1 SEC23B PPP2R1B SPP1 NLE1 CD44 AKR1B1 RABEPK HSPA9 UBTF EPS8L2 PTTG1 CDCA7L ILK TNFRSF10B ERCC2 SLTM RPL26 TUBGCP5 NAT10 AKR1C3 CPAP ARPC1B GSK3A FRMD8 MOCS2 ARRB2 MAP2K2 TCOF1 UCHL3 PCCB TADA2A STX5 CUL7 UQCC1 COL5A2 RPS27A MYC SNAP23 CREB3L2 MADD PCID2 IFT25 TMEM138 MBD5 PHB1 SLC15A4 SPECC1L SRSF2 FANCI IRAK1 PPCS MAP3K8 SEC22C ABLIM1 UBA52 AGAP1 PRKAG1 SWI5 USB1 CSNK2A1 PTK7 ZNF346 E2F6 FIRRM DPH1 TUBGCP2 EWSR1 TLK2 PRR11 CNOT1 FBXO22 SOD1 DCUN1D1 SETDB2 CDCA7 TMEM165 ARID4A COQ9 AGFG1 PALB2 BTN2A2 PTER RSPRY1 PIF1 SUPT5H ZSCAN26 TUSC3 CACYBP SMC4 SIGMAR1 YWHAB PFN2 SET METTL16 GPATCH8 SYDE1 CD276 ELOF1 RANBP1 PRCC MICOS13 QRICH1 AP1G2 NBPF14 DNAJB6 LOC102724594 PSME3IP1 RPL21 MOXD1 SLC25A10 RPL32 ENAH CHID1 ILF3 YBX3 STARD13 ZNF195 NONO ANGEL2 PPP6C RPL4 ATP1B1 CCAR2 LNPK MTERF3 FRMD4A DCTD STEAP2 GDA SRPX ENO1 LRBA STRADB RAC3 YWHAQ HERC4 RUFY3 TRIM16 MRPL10 GLB1 NAP1L4 ATIC MED15 ZCCHC10 MIOS BCL2L1 IMMT MEMO1 NAA16 TMED3 DYRK1A TUBA4A DDX21 PPIP5K2 PAX8 EIF4G3 MRRF RFX5 RBM12 ZKSCAN5 PRMT5 SNX13 TNS2 FGF2 DPP9 RNFT1 PTBP3 PMM2 LTA4H TOX4 WDR75 MATR3 SCRN1 HMMR SEH1L MRPL23 CHMP2A DIS3L2 DGKZ MRPL33 ELOA TTLL5 FUT8 MSTO1 MKLN1 SZRD1 PHF23 YIPF1 LTBR DNAJC10 COX6C COQ2 HCFC1 ANKHD1 NIPA2 CALM1 DICER1 ARPC2 PSMB5 CNEP1R1 ZNF687 CLPTM1L NCSTN SHFL CRYM CCDC92 RNPEP SMARCAL1 CEP192 KIDINS220 INTS11 ERC1 MACF1 CCNE1 G3BP1 PLEC ERCC1 UHRF1 TP53INP1 CCT3 CAPN2 ZNF148 OSBPL2 POLD1 ANK3 COPS7B PUF60 TMEM164 CPM XPO1 FHIP2B ASPH LIMCH1 ZFAND6 TMEM63B RAD54L2 NR1H2 SAFB SLAIN1 SERPINA1 USP14 DZIP3 DNPEP SNX14 MCPH1 FLOT2 EIF5A DAZAP1 ZNF618 PKM DGUOK PPHLN1 IL1B PITRM1 GNG4 LITAF PHF6 LRRFIP2 CTNNA1 CLCN3 PIGO ALDOC PIP5K1A MTFR1L ASIC1 PRKD3 PICALM CELF1 SNAPIN TROAP YIPF6 SETD2 DVL3 PABPC1 RPL10 TMEM39B CDH13 KLHL29 CTBP2 CHD1L PJA1 CISD3 CAMTA1 SAP30BP RIPOR1 YIPF5 CCDC18 CTDNEP1 MON2 PSMA6 STX10 RETSAT MRPS34 IKBKG KRABD3 OSBPL8 LMAN2L KAT5 XPNPEP1 AKAP13 YWHAZ LAMA4 KIF21A ACOT7 UGDH ZWILCH DBF4 LANCL1 RNMT PHB2 TP53 MYO5A ANKFY1 PFKL MTAP FZD6 RB1CC1 HUWE1 CIRBP TMEM126B TTC8 PFDN6 SIN3A SKIC8 CEP152 EDC4 UBE2Q2 ATP5F1D WSB2 PPIG ACBD5 ARID1A RPS6 ELOVL6 SSH1 PGD ZFP62 NKRF DGKI MRPL28 TMBIM6 NFIX MAD1L1 ERFE ZBTB38 CKAP2 BMAL2 VPS72 CLK1 MAPKAP1 RPS6KA3 MICU1 RBPJ B2M B4GALT2 CSDE1 DUSP3 EIF2AK3 ME3 STXBP2 SETD5 NIF3L1 PIK3CD SEPHS1 H2AJ ARHGDIB MSH6 AKT1S1 NBEA KDSR ALDH7A1 LRRFIP1 GLRX3 TPGS2 CHD9 MROH1 MAP3K12 DDX42 THOC3 NUMB SIK3 CHEK1 INTS8 MIDEAS ZNF276 CCT2 RBFOX2 SNRPB STOM MXRA7 ZNF623 DAP3 GLCE MMS22L SLC25A39 CD151 RASSF7 PLS3 PITPNM2 HYOU1 LAS1L SLC35F6 CCNL2 FN1 LY6E PDGFC BCL2L12 HNRNPH2 BTN3A2 MAPK9 SLCO4A1 AK6 VPS11 TRPS1 QSER1 FNDC3B RALGAPA2 THEM4 PIGA TXNDC5 THOC1 SEPTIN9 DLG5 ERBIN GATAD2A AXL DAG1 ACTR1A AHCTF1 SLC39A1 NUP153 DMXL1 UBE2L3 FBXO38 TBL1X WWC1 BPHL DCAF5 ACTG1 GOLGA8B SLC30A7 WDTC1 SCARB2 DHX30 PFKFB3 FAM169A U2AF1 FHL1 ACSL1 TSPAN14 DNM2 FAM111B CALM3 RHBDF2 SNX7 COX4I1 RPL15 BRCA1 SMS DHX35 FERMT2 ATP5F1A EIF4ENIF1 FBH1 HDLBP PGRMC2 TBC1D31 MPZL1 TADA3 IL4R UTP4 ATAD3A FKBP8 EMSY NCOR1 HDAC2 ITGA3 MAPK14 RAB31 EVA1A TMEM106C ZNF638 SNRPD2 TTC7A CHPT1 NXF1 GTF3C3 APBA2 PCMTD1 TCF3 PPIA DAXX FADS2 HIGD1A

Column: 41419_2021_4462_MOESM2_ESM.xlsx-NC_Vs_si_2-gene_id
Caption: the target genes (Fig. 6A). Totally, 651 genes were downregulated simultaneously in siRNA#1 and siRNA#**2**  Supplementary File 2
Genes (695): NUP214 GPR176 KDM5B PRKCI BIRC2 UCHL3 POGZ NXF1 ZNF148 RPL17 NECAP2 PIP5K1A RAD54L2 LMAN2L BRWD1 IKBKB KIF13A NAP1L4 ANKRD11 ZNF346 ERLEC1 DNAJB6 DHX30 PNPLA8 DOK1 RPL26 BABAM2 DAG1 RITA1 GRAMD2B CDCA7 BIRC5 DCAF5 PDCD2 ENTPD6 PUM2 MOCS1 METTL9 SLC11A2 EIF3L MRFAP1 HSP90AA1 SLC75A1 IFT140 ARMCX2 CUL2 PCM1 GSS CCAR2 MTX1 TOM1L1 NSFL1C DNAJC10 SSH1 HJURP PGRMC2 TNRC6A MATN3 RPL36A PABPC1 TNPO3 SMG1 LTA4H CCBE1 ANKLE2 ELL2 ILK CHID1 RNF114 DAAM2 ZBTB7B SLX1B VRK3 CENPW RPL6 MORF4L1 ARL6IP6 NUP62 IMMT ELOF1 PPIP5K1 ZBED1 SLC16A1 H2AZ1 RPL8 EIF4G1 ZCCHC2 TMEM222 CAPRIN2 TCEA1 CSDE1 SEPHS1 ZNF623 SEC22C AP1M1 MCM4 ULK3 ATP6AP2 GJC1 TJAP1 EARS2 FBL ZDHHC16 SNRPD2 PCCA HNRNPH1 PRCP IL10RB MATR3 STARD3NL FOSL2 ARHGEF18 ZFAND5 CHD1L UBAP1 PLPP5 RSRC1 HUWE1 CABIN1 FLOT1 ZFP62 DCTD NKIRAS2 BEND4 TAOK3 DAP3 HCFC1 APP GEMIN4 MARF1 FRYL FLAD1 SH3GLB1 EPAS1 KLHL36 CALM3 INTS9 DDB1 DSTYK HNRNPK CDKAL1 PPP4R1 AMZ2 SPOCK1 DAPK1 CLPB LAPTM4B TSLIG3A SUOX KIF14 NLRP1 NKRF MAP3K7 VEGFA PLEKHA2 SH3BP2 PRR11 TNS2 TTLL5 LRRFIP2 C1QTNF1 POLE PLD3 HMGB1 ZC3H7A CD151 CDK2AP1 TMEM106C LDHA MAF1 CAT CSF3 PRKAG2 POLR1D UBA52 JRK TFG ZC3H14 EPB41L2 MMP17 POFUT2 CD44 SECISBP2L PTTG1 ZNF548 PRKRIP1 NECAP1 TMEM68 DPH2 GORAB TMEM9 TSC22D3 RAC3 BRAT1 SRRM1 GPALPP1 RPS24 PCID2 TBCEL NUB1 ANXA2 IFNGR2 ETS1 PSMA6 VEZT ANGEL2 ATP7B SIRPB1 TMEM237 FAHD2A HMGN1 FYRD1 UNC119 LIMA1 CHD9 TMEM230 TFIP11 CFL1 MIDEAS AGFG1 FPGS DPH5 PARP3 ATXN2L TMEM39B MLLT10 NLRX1 MED29 SEC14L1 DDX39B QRICH1 PPP1R12B DBNL AMFR MCPH1 STAT2 RALBP1 CPEB4 PDIA4 DBN1 SLC25A44 ABCB7 ILF3 COASY FGD6 LMO4 ZNF544 HYOU1 HERC4 CANX SLC39A13 TOP3B SMARCAL1 SHTN1 HDLBP MICB DUSP14 SMC4 AHNAK2 RPS6KA1 UBE4B SPIN1 SPAG7 SLC25A39 DRG2 DICER1 CWC25 ACTN1 CHRAC1 CCT8 GNB2 BCL2L1 TIMP2 SP3 SET RPS7 QSER1 WSB2 SHFL TRIM16 NOTCH2NLA XPO1 MAX ARPIN-AP3S2 RBIS ECE1 CNEP1R1 HDHD5 CEP57 THEM4 GDA CEP85 DDX49 RLIG1 IVD PDCD10 PRRG1 RNF41 ARL13B SAP130 KCTD2 QKI BCLAF1 THBS1 SDC1 RABL6 E2F4 VPS35 MRPL10 CTDNEP1 PLCXD1 FXR1 CBX1 IFITM2 NCOA4 VPS13A DEF8 NAT10 DOCK2 ZNF655 ORC3 CHPT1 MYC IQGAP1 CAPN2 LTN1 DAZAP2 UBC TMEM214 CYFIP2 EPG5 GPN3 RDX SUGP2 KTN1 PPP4C DVL1 PTPRS ZNF791 RPS27A E2F7 UPF3A TSEN15 CD59 SAMHD1 TSPAN12 HMG20A HNRNPC TMEM126B ACTN4 DPP8 MAP2K2 TMEM138 CCT2 FOXM1 CDK17 IDH3A ATP6V0D1 FHL1 PDE4A NUMA1 MED6 EPHB4 BCL2L13 BMAL2 TTC3 SMG7 ATXN7L3 AKNA IFI16 SNRPA FKBP1A HK1 GFM2 NFKB1 YY1 ZNF12 NBPF14 PLAT IFT46 PRORP ITM2B MAPKAP1 HADHA OSBPL7 BTBD6 SCAP SRSF4 WDR4 SFI1 ATM DDX50 WDR46 SEC24C RPS15A YWHAZ TOMM40 KDM3A LGMN MADD HSPA8 AXL LOC112694756 STX3 SMARCD1 RACK1 ACTG1 ZGRF1 LANCL1 CTNNB1 RPS6KB1 DNAJB5 TAF10 TLR6 NDUFS7 ZNF618 ACSL1 COPA SCARB2 HIBCH SCMH1 TBCCD1 STK16 ANXA11 PFN2 NECTIN2 AURKA CIRBP SARS1 HIKESHI SACM1L POLDIP3 ORMDL3 GGH SLC15A4 CNOT8 RIN1 RIPOR1 MORF4L2 TXNDC5 SVIL BIN1 CLASRP CES2 RFX5 TRO SPECC1L TUBA4A TRIP6 UHRF1 EMSY MKLN1 UBTF FAM168B CCNT2 PSMA3 SSR2 SLC25A10 AAMP MED16 RCAN1 NRG1 SEPTIN9 SUCLG1 TUBGCP5 PARD3 PLEKHA1 EVA1A PTK2B TSPAN14 SMAD5 CTDSP1 GINS3 IL6ST PRR13 SH3KBP1 CAMTA1 ATP2A2 PVR RCC1 CERS5 DNAJC21 TSHZ1 RNMT BTN3A2 THOC1 SUPT4H1 NRDC SLC43A3 METAP2 PLEC RPS2 ODAPH GLCE DNM1L UBE2E3 VRK2 HNRNPU KDM1A NONO CD63 METTL15 PPP6C PKD1 ZWILCH CD55 PRKRA CCT6A COPE THOC3 ARPC4-TTLL3 PTBP2 EIF5 ZNF146 PEA15 ANKRD10 DIAPH1 ADAMTSL4 USF3 PGD KNL1 DPH7 RNF220 HPS3 DOCK7 ZMYM2 SLC3A2 PSMC1 ARMC6 DAZAP1 GPD1L NFKBIZ FBXL5 POMT1 CTBP2 CDV3 TCF25 PHF14 ARF1 PFKM TXNRD1 ABCA5 ELAC2 UBE2N GIT1 RPL15 FANCM RUNX1 EWSR1 HAUS8 CPAP TACC1 EGFR SNRPB TADA2B INPPL1 ERFE ZSCAN26 NEK6 COMT HACD3 LRIG3 RPS6KA3 MTERF3 IGF2BP2 NBR1 UCKL1 PIGA KIF23 RPL4 AXIN1 ZNF687 ALDH7A1 DDX11 SOD1 COA4 CHD8 RTCA BCORL1 SS18 TRAPPC10 SSH3 CCDC51 PRKAR1A SPP1 SPCS1 GTF2A2 MED12 RPL7A ARF4 NCOR2 DHRS7B THNSL1 GLRX3 FBXO22 SLC6A6 SDC3 COQ8B PLS3 IKBKG AP2M1 DGKZ MBTD1 ERBB2 MCTS1 TBC1D2B SEMA7A IL7R KDM2A GARS1 EPB41 NUP98 TIMM44 TGFBI SDCBP MXRA7 AKAP1 NMRAL1 ACAD8 PEDS1 FRMD6 POLE2 PLK4 BAIAP2 MYSM1 SPAST TBC1D2 PDGFRB MICAL1 CASP8 ZNF236 DNAJC16 METTL16 USP1 ZKSCAN1 GCLC RPE ANO6 MTAP NFE2L2 USP48 UBE2I GJA1 OSGIN2 TNC TUBB NUDT3 GOLGA8B RPS6 UBE2C ZNF112 ARFGAP1 EMP1 REXO5 FZD6 TTYH3 NIP7 CTNND1 RBM12 ALDOA ATP1B1 NUMB DOCK6 PARP14 SETD5 GRB10 TMSB4X UBXN1 DNMBP MEMO1 ZYX PRKDC TPGS2 STRADA ATP5MC3 JTB NUF2 PHTF1 PDLIM7 CSRP1 ARMC9 BYSL UPF1 CALM1 OSBPL2 ECI2 SAFB TINAGL1 METAP1 KANSL1 DAGLB UBE2V2 RPLP0 PRXL2B ANXA5

Column: 41419_2021_4462_MOESM2_ESM.xlsx-NC_Vs_si_2-gene_name
Caption: the target genes (Fig. 6A). Totally, 651 genes were downregulated simultaneously in siRNA#1 and siRNA#**2**  Supplementary File 2
Genes (690): HYOU1 POLR1D BRAT1 KCTD2 RCC1 LMO4 NXF1 TAF10 ANKLE2 KIF14 CLASRP THBS1 JTB BCL2L1 CNOT8 SLC6A6 USF3 THOC1 ATP2A2 RPE H2AZ1 DPH2 RPS6KB1 THEM4 CPAP IKBKB DNAJC16 TSHZ1 CANX ODAPH HADHA GJC1 AP2M1 PPP6C RBM12 FRYL CTNND1 CDKAL1 MTERF3 UBE2I RITA1 RPS24 ZNF12 NDUFS7 CDV3 DAPK1 SH3KBP1 ARL6IP6 PLK4 MED12 RPS27A WDR46 QKI NUF2 GLRX3 BTBD6 VPS35 UBAP1 GPD1L HNRNPK SLC3A2 CCBE1 NECTIN2 ACSL1 SEC14L1 CTDSP1 PLPP5 ZC3H7A CCDC51 DAZAP1 TIMP2 SNRPB SUPT4H1 EVA1A TINAGL1 CAPRIN2 YWHAZ NKIRAS2 EPG5 WDR4 EIF3L SRSF4 MCPH1 PSMA6 RCAN1 SLC11A2 HNRNPC ARMC9 SUOX PEA15 PRR11 SPOCK1 HIKESHI SLC16A1 HJURP DDX50 AP1M1 INTS9 UBE2E3 RPL17 E2F4 ANXA11 TBC1D2 UBE2V2 TXNRD1 CHID1 CD44 FKBP1A MRFAP1 CCNT2 SPECC1L AXL BABAM2 DAZAP2 NMRAL1 CASP8 IDH3A ALDOA UCHL3 SLC75A1 BAIAP2 RPS6KA1 CD59 MIDEAS POGZ ZNF623 SMARCAL1 NUP214 POFUT2 TLR6 ANGEL2 DDX11 TTYH3 GJA1 ARHGEF18 SVIL ZFP62 TMEM138 TOP3B ATP6AP2 PARP14 GRAMD2B ECI2 FOXM1 SH3GLB1 HAUS8 GPALPP1 LRRFIP2 BEND4 NUMB PHF14 ANKRD11 DICER1 QSER1 TBCEL EIF4G1 GORAB MKLN1 QRICH1 ULK3 RIPOR1 FRMD6 TMEM39B ELL2 ZGRF1 CDK17 ZMYM2 GCLC MATR3 AGFG1 HUWE1 PARP3 AMZ2 CD151 SMG1 HSP90AA1 FBXL5 TJAP1 RPL7A PTTG1 ACTG1 BIN1 FANCM NOTCH2NLA SSH3 ERLEC1 DCAF5 AAMP MORF4L2 SFI1 TNRC6A FLOT1 NECAP1 MTX1 POLE2 RNF220 ZBED1 IL7R RFX5 IFT46 IVD MBTD1 ZNF112 DHX30 PFN2 RNF114 CNEP1R1 MARF1 MED6 PLEKHA1 MLLT10 USP1 COMT PSMC1 HNRNPU IFNGR2 SH3BP2 ANO6 ZNF655 E2F7 AKAP1 SAP130 LDHA TMEM9 CENPW NAT10 LIMA1 ECE1 KDM1A CSRP1 TMEM222 POMT1 ZFAND5 SEMA7A ZSCAN26 TMEM126B EWSR1 FHL1 POLE CCT6A ZBTB7B PRR13 CHD9 METTL9 RPL8 BYSL VRK3 PRCP DBNL CFL1 PFKM RAC3 TMEM106C ILK STX3 MICAL1 CBX1 LTA4H CSF3 ELAC2 COASY NBR1 MAP3K7 NFKBIZ RBIS TTLL5 TRIM16 CALM3 TMEM68 DAP3 METAP2 PGD EGFR TSPAN12 RDX CTDNEP1 ZWILCH FZD6 DAAM2 DDX39B ZYX TRIP6 DIAPH1 SP3 ETS1 LMAN2L HDHD5 ABCB7 EARS2 PDLIM7 BIRC5 EPB41 PGRMC2 SIRPB1 IFITM2 PTBP2 RPL6 RAD54L2 SMG7 YY1 PCCA ADAMTSL4 FLAD1 RPS6KA3 TSPAN14 VRK2 TTC3 SPP1 DNM1L TFIP11 CD63 PLEKHA2 TMEM237 ZNF618 ZNF548 NUP98 EMP1 IFI16 PPIP5K1 HMGN1 NKRF THNSL1 SSH1 EPB41L2 EIF5 TACC1 HERC4 SMARCD1 GSS HMGB1 AHNAK2 FOSL2 PLAT PEDS1 MCTS1 UBE4B BCORL1 ENTPD6 STARD3NL SEC24C PIP5K1A SECISBP2L TSC22D3 BIRC2 PPP4C ARL13B NUB1 METAP1 ATP1B1 FBL DEF8 FYRD1 DNAJC10 DUSP14 SCAP TMEM230 NUDT3 HK1 STRADA MYSM1 UPF3A ZNF146 COQ8B GINS3 TBCCD1 TCF25 SEPHS1 CHRAC1 MYC PRKAG2 UPF1 PPP4R1 SAFB SPAG7 UNC119 CAMTA1 CAT OSBPL2 SLC25A10 MRPL10 SMAD5 SUGP2 HSPA8 COPE C1QTNF1 HIBCH ATP6V0D1 VEZT ACAD8 DRG2 MTAP KTN1 DOCK2 NUP62 DNAJC21 IL10RB RPS6 ZDHHC16 PLD3 SPAST DNAJB6 SLC39A13 ANKRD10 DVL1 UBC ILF3 ELOF1 NCOR2 ZNF148 PDCD2 SUCLG1 ZNF346 NEK6 MOCS1 MAPKAP1 ANXA5 ORC3 RPL36A FAHD2A DDX49 SETD5 PCID2 CERS5 SPCS1 UBTF SMC4 NLRP1 NSFL1C MAP2K2 DPP8 PRKAR1A TUBA4A FXR1 NFE2L2 DNAJB5 ARPIN-AP3S2 SLC15A4 PRRG1 TNS2 CHPT1 TUBGCP5 UBE2C THOC3 SOD1 UHRF1 ERBB2 UBA52 LANCL1 CDK2AP1 SAMHD1 BCLAF1 CIRBP ATXN7L3 SSR2 DBN1 AKNA PRORP GLCE GOLGA8B RPS7 RPL4 KLHL36 APP DHFR PDGFRB DNMBP GTF2A2 MATN3 MED29 SLC25A44 CHD1L CDCA7 DAG1 BRWD1 MAF1 KDM3A FBXO22 SHTN1 DPH7 PRKRIP1 KNL1 MORF4L1 SRRM1 TCEA1 PLS3 LAPTM4B ARPC4-TTLL3 HNRNPH1 DPH5 IFT140 CWC25 ZKSCAN1 ZNF791 REXO5 NUMA1 SCMH1 ZC3H14 CTBP2 ORMDL3 VPS13A ATP7B ARF1 CPEB4 OSGIN2 JRK EPHB4 CABIN1 TRO CCAR2 PRKDC RTCA SLX1B ARMCX2 UBXN1 CEP57 RUNX1 PCM1 TNC LTN1 HMG20A HDLBP COPA PRXL2B NECAP2 ARF4 GIT1 KIF23 RLIG1 CAPN2 SNRPD2 MXRA7 NONO STK16 NIP7 NLRX1 ATXN2L GFM2 DOCK7 ITM2B GGH MICB PSMA3 DAGLB SCARB2 MADD STAT2 ZNF544 METTL16 PKD1 ARFGAP1 SPIN1 DGKZ PTK2B UBE2N FAM168B TUBB CLPB CUL2 FPGS PLCXD1 FGD6 GRB10 ERFE TOM1L1 RPL26 PARD3 DCTD UCKL1 BTN3A2 ALDH7A1 HCFC1 IQGAP1 TXNDC5 SHFL CYFIP2 SACM1L POLDIP3 COA4 TIMM44 WSB2 RABL6 ATP5MC3 NCOA4 ZNF687 RNMT SLC25A39 USP48 TMEM214 CEP85 PDIA4 ZCCHC2 ZNF236 MED16 GNB2 SNRPA DDB1 RNF41 CD55 RIN1 RPLP0 NFKB1 DOCK6 RPS15A SDC1 GEMIN4 PPP1R12B CCT2 KDM5B TNPO3 LGMN NRDC SEC22C PTPRS METTL15 MCM4 KANSL1 RALBP1 PVR EMSY XPO1 RACK1 TGFBI TBC1D2B MAX HPS3 IL6ST CALM1 PDCD10 KIF13A DOK1 KDM2A TRAPPC10 AMFR TAOK3 GPR176 PRKCI SDCBP CES2 TSEN15 TADA2B ATM PRKRA AXIN1 CTNNB1 BMAL2 CHD8 CCT8 MEMO1 AURKA PLEC SS18 LRIG3 TPGS2 VEGFA GDA INPPL1 IGF2BP2 HACD3 DHRS7B ABCA5 ANXA2 TSLIG3A DSTYK PHTF1 SDC3 TMSB4X GPN3 ARMC6 RPL15 NBPF14 RPS2 CSDE1 RSRC1 NRG1 EPAS1 SLC43A3 ACTN1 MMP17 PIGA SEPTIN9 IMMT PNPLA8 NAP1L4 SET BCL2L13 PUM2 IKBKG PABPC1 TFG ACTN4
